Paper: PMC7672156
Source: Rummagene, which extracts columns of genes from supplementary tables. Genes are given as human symbols even where the study used another organism, and not in the table's order.

Column: Table_2.DOCX-0-Gene
Caption: 28 new and one old miRNAs are linked in 5′ UTR region of mRNA (**Supplementary Table S2**)  Click here for additional data file
Genes (11): ADAM10, ADCY9, APLN, CDC42, CDK5, CXCL12, GSTP1, IRS2, MMP2, PIN1, PNPLA3

Column: Table_4.DOCX-0-Gene
Caption: Clusters consisting of single miRNA BS were found in the following genes (**Supplementary Table S4**)  Click here for additional data file
Genes (23): ACE, ADAMTS13, ADAMTS7, ADRB3, ANGPTL4, APOB, APOE, CDKN1C, FASLG, IRS2, KLF2, MMP2, NOS3, PDE4D, PLTP, RTN4, SCAP, SIRT1, TBC1D10B, THBD, UTS2R, VEGFA, VWF

Column: Table_1.DOCX-0-Gene
Caption: genes and publication sources was compiled, confirming the associations of these genes with atherosclerosis (**Supplementary Table S1**)  Click here for additional data file
Genes (34): ABO, ACE, ADAM10, ADAM17, ADAM33, ADAMTS13, ADAMTS7, ADCY9, ADRB3, ANGPT2, ANGPTL4, APLN, APOB, APOE, APOL1, BRCA1, CD36, CD59, CDC42, CDK5, CDKN1C, CXCL12, F11R, FADS2, FASLG, FLT1, FOXP3, GAS6, GPR132, GSTP1, HNF1A, ICAM1, IGF1, IGF1R

Column: Table_1.DOCX-0-Gene_1
Caption: genes and publication sources was compiled, confirming the associations of these genes with atherosclerosis (**Supplementary Table S1**)  Click here for additional data file
Genes (33): IL18, IRS2, ITGA2, KLF2, LDLR, LPCAT3, MMP2, MTHFR, NFE2L2, NOS1AP, NOS3, NR4A2, OLR1, PDE4D, PIN1, PLA2G7, PLTP, PNPLA3, PPARA, PPARGC1A, RTN4, SCAP, SIRT1, SOAT1, SOCS3, TBC1D10B, THBD, TNC, TNFSF10, UTS2R, VEGFA, VWF, ZBTB46

Column: fgene-11-605054.nxml--Gene
Caption: genes is the presence of BS for miR-466, ID00436.3p-miR, and ID01030.3p-miR in their mRNAs (**Table 3**)  Characteristics of miRNAs interaction in the 3′ UTR of mRNA of atherosclerosis candidate genesADRB3CD36FASLGFLT1ICAM1IL18PLA2G7PPARGC1A
Genes (8): ADRB3, CD36, FASLG, FLT1, ICAM1, IL18, PLA2G7, PPARGC1A

Column: Table_7.DOCX-0-Gene
Caption: presence of BS for miR-466, ID00436.3p-miR, and ID01030.3p-miR in their mRNAs (Table 3 and **Supplementary Table S7**)  Click here for additional data file
Genes (31): ABO, ACE, ADAM17, ADAM33, ANGPT2, APOL1, BRCA1, CD59, F11R, FADS2, FOXP3, GAS6, GPR132, HNF1A, IGF1, IGF1R, ITGA2, LDLR, LPCAT3, MTHFR, NOS1AP, NR4A2, OLR1, PNPLA3, PPARA, SOAT1, SOCS3, TFPI, TNC, TNFSF10, ZBTB46
